Paper: PMC12863786
Source: Rummagene, which extracts columns of genes from supplementary tables. Genes are given as human symbols even where the study used another organism, and not in the table's order.

Column: medi-105-e47370-s001.xls-Table_S1-id
Genes (415): GABARAPL1, KDM6B, TBK1, NFE2L2, NOX3, TFR2, KDM4A, ALOX15, AQP5, CDKN2A, GSK3B, WIPI1, ALOX12, PTGS2, HELLS, EPAS1, ABHD12, FTH1, BRD2, ALOX15B, PARP14, ENPP2, MARCHF5, LIFR, LCE2C, PARP3, AQP3, IFNG, AKT1S1, ACADSB, CREB3, KMT2D, LCN2, HCAR1, IFNA1, CAMKK2, QSOX1, AKR1C2, YAP1, STAT3, GCLC, MS4A15, IREB2, HSPA5, TRIB2, IFNA7, NOX4, PRDX6, ACSL3, ACVR1B, GLS2, MFN2, PRKAA2, EGLN2, MMD, CYB5R1, DUOX1, BCAT2, KLF2, GPAT4, CP, DECR1, COX4I2, SMPD1, AQP8, NRAS, BRD4, HSPB1, JUN, IFNA6, NDRG1, FOXO4, FTMT, NEDD4L, PARP12, LIG3, USP7, RARRES2, MPC1, GOT1, TSC1, CDCA3, DNAJB6, TTPA, USP35, PEX12, ATP5MC3, ULK1, FADS1, DPEP1, NCOA3, SRC, SLC25A28, ADAM23, PLIN2, SNX5, PANX2, MTCH1, FURIN, MYB, INTS2, TIMP1, PHKG2, PARP8, FBXW7, RPL8, CDH1, MAP3K11, CD82, CTSB, CHMP1A, PTPN18, MIB1, YTHDC2, ANO6, OSBPL9, SLC11A2, SUV39H1, SLC38A1, CYP4F8, SOCS1, ABCC1, KDM5C, RPTOR, MAP1LC3A, ACSL4, NOX5, MIB2, DPP4, NR4A1, TMSB4Y, PTPN6, LYRM1, IFNA14, IFNA2, SCD, CDKN1A, CARS1, IFNA21, HSF1, LGMN, DLD, CCDC6, RICTOR, SENP1, SESN2, FADS2, IFNA8, PEX3, PROM2, MDM4, HILPDA, TP63, PPP1R13L, KDM5A, SLC40A1, ENO3, GABARAPL2, HMGB1, PRDX1, PGD, IFNA13, PARP11, CIRBP, PGRMC1, ULK2, TMBIM4, ATG13, ALOXE3, TNFAIP3, BEX1, TLR4, KIF20A, CREB1, MAPK1, KDM3B, MLST8, TAFAZZIN, ATF3, PEDS1, PDSS2, SMAD7, MAPK8, PEX2, CHMP5, NR1D2, CBS, FLT3, TF, CPEB1, PIEZO1, PROK2, DAZAP1, STING1, MIOX, SIRT3, BRPF1, PEX6, ELOVL5, SIRT1, PARP2, SLC39A14, PEBP1, HRAS, DCAF7, SREBF2, TFAP2A, NR5A2, GJA1, MGST1, USP11, STK11, HIF1A, NQO1, SLC1A5, TFRC, NEDD4, EGR1, AHCY, FANCD2, SMG9, PARP16, BID, CREB5, OTUB1, IFNA17, FTL, TOR2A, BAP1, TXN, GLRX5, VDR, IDO1, SLC39A7, PARK7, ACSF2, SNX4, NFS1, ATF2, SELENOI, BACH1, WIPI2, DHODH, TRIM26, SRSF9, MTOR, ATG3, MEF2C, PRR5, ACO1, VDAC2, NR1D1, CGAS, ACOT1, CYBB, CS, ADIPOQ, NOS2, MAPK9, TGFB1, TIMM9, NF2, AKR1C3, GSTZ1, AMN, PARP1, BRD7, TRIM21, IL1B, LONP1, PEX10, AGPAT3, CLTRN, MAPKAP1, SIAH2, MLLT1, MAP3K14, ALOX5, GRIA3, CISD1, ATM, POM121L12, PLA2G6, CD44, NUPR1, TYRO3, ABCC5, TRIM46, P4HB, MAPK3, ADAMTS13, CISD3, IDH2, CDO1, RBMS1, TFAM, ELAVL1, MTDH, TP53, PIK3CA, HMOX1, SCP2, ISCU, PHF21A, PRKCA, SIRT6, ARF6, IFNA4, FXN, ATG4D, PPARD, IFNA10, SLC16A1, EMC2, RELA, MUC1, IFNA16, GPX4, FAR1, PPARA, CHMP6, PML, COPZ1, AGPS, ASAH2, ECH1, DDR2, HDDC3, PARP4, BRDT, MICU1, BMAL1, WWTR1, PRKAA1, MTF1, YY1AP1, SIRT2, PDK4, RRM2, PIR, PARP10, ALDH3A2, FGF21, SNCA, G6PD, SAT1, GCH1, PARP9, GALNT14, EZH2, MDM2, SREBF1, ATF4, ALOX12B, IDH1, MT1G, NCOA4, RB1, PTEN, PARP15, CYGB, VCP, GDF15, SOX2, CDC25A, SLC7A11, MYCN, KRAS, PANX1, METTL14, CHAC1, ZFP36, NT5DC2, CFL1, CISD2, PPARG, MAPK14, AKR1C1, CA9, TGFBR1, ATG5, EGFR, GSTM1, TERT, IL6, NOX1, ETV4, ACSL1, FH, LPCAT3, SQSTM1, KEAP1, POR, ZEB1, AIFM2, BRD3, AR, CHP1, ATG16L1, SLC3A2, AEBP2, PAQR3, BECN1, LPIN1, TMSB4X, LAMP2, IFNA5, FABP4, FZD7, PARP6, ATG7, CAV1, FNDC5, DUOX2, KLHDC3

Column: medi-105-e47370-s001.xls-Table_S2-Unnamed_0
Genes (59): CREB1, CDC25A, PIR, PARP3, PTPN6, IFNA8, PARP4, ATF3, MYB, DECR1, SIAH2, PARP1, LCN2, MDM2, SOCS1, GOT1, EGFR, VCP, PEX10, GJA1, MAPK9, PPARA, KMT2D, ELOVL5, NQO1, IFNA4, CDO1, TMSB4X, TYRO3, MICU1, PEX3, NR1D2, KDM6B, PEX2, RBMS1, LYRM1, PGD, ALOX12B, GSTZ1, CFL1, FZD7, MMD, ALOX5, PHKG2, CHMP1A, HMOX1, PLIN2, CP, NCOA4, QSOX1, JUN, FADS2, TGFB1, SOX2, AR, NFE2L2, GPX4, AKR1C3, ACO1

Column: medi-105-e47370-s001.xls-Table_S3-LASSO
Genes (5): FZD7, CDO1, ACO1, AKR1C3, NR1D2

Column: medi-105-e47370-s001.xls-Table_S3-SVM-RFE
Genes (13): NR1D2, PARP4, FADS2, IFNA8, PEX10, AKR1C3, CFL1, CDO1, TMSB4X, LCN2, ATF3, PTPN6, LYRM1
